Gene lists read by software from the paper's tables and supplementary files (Rummagene). Names were converted to human gene symbols, whatever the organism studied; row order is not kept.

Genes (13): ADAMTS9, AKAP6, ATAD5, CAPG, DEPTOR, FMN2, GALC, MAP3K10, MRTFA, PRR23A, SCAMP2, SF1, SP3
Column: DataSheet1.docx-3-Gene

Genes (37): ABCA2, ADAMTS9, ADNP, AKAP6, ARMC6, ATAD5, B3GNT3, CACNA1G, CAPG, CHM, CHRNG, CREBBP, DEAF1, DEPTOR, DRD5, DTX4, FMN2, GALC, GRIA2, KCNK9, KDM2A, KDM6B, KIF13B, MAP3K10, MED13, MRTFA, MYT1L, NLRP5, PHF21A, PRR23A, SCAMP2, SETD1A, SF1, SMURF1, SP3, TCF20, WASF1
Column: DataSheet1.docx-4-Gene

Genes (22): ADH1B, ANKRD62, CBY1, CDCA2, CERKL, CLIC3, CNGA3, DKK4, ENTPD2, EPHA8, GBA2, HEYL, JAKMIP3, KRT73, LAMA3, PI16, PRSS57, PXDNL, RGS3, SPICE1, TG, ZNF236
Column: DataSheet1.docx-5-Gene

Genes (17): C1QTNF4, DNAH14, GTSE1, HOXC5, IFT54, IL1RAPL2, NAALAD2, NLRP14, NPTX1, PCDH12, PCDHGA3, PCK2, PGBD4, SLC25A21, SPN, SUOX, WNK2
Column: DataSheet1.docx-6-Gene

Paper: PMC10987745
